Paper: PMC6621974
Source: Rummagene, which extracts columns of genes from supplementary tables. Genes are given as human symbols even where the study used another organism, and not in the table's order.

Column: Table_2.docx-0-Gene_Symbol
Caption: human RefSeq sequences and were synthesized by IDT (Integrated DNA Technology, Coralville, IA, USA) (**Table S2**)  Click here for additional data file
Genes (17): AKR1C3, B2M, CBR1, HPGD, PRXL2B, PTGER2, PTGER4, PTGES, PTGES2, PTGES3, PTGIR, PTGR2, PTGS1, PTGS2, TBXA2R, TBXAS1, UBC

Column: Table_4.xlsx-Sheet1-Table_S4_Genes_related_to_lipid_and_steroid_signaling_altered_in_MEC1_JVM2_or
Caption: metabolism and biosynthesis of lipids or eicosanoids (prostanoids and leukotrienes) significantly modified by UGT2B17 (**Table S4**)  Click here for additional data file
Genes (54): ACACB, ACADVL, ACBD7, ACOT7, ACP6, ACSL4, ACSM3, AGPAT5, ALOX5, ARSG, B4GALNT1, BCHE, CYP1B1, DHCR24, DHCR7, EBP, ECI1, ELOVL6, ENPP6, ESYT1, FABP5, FADS1, FADS2, FDFT1, GPX4, HELZ2, HMGCR, HMGCS1, HSD17B8, LPGAT1, LSS, LTA4H, MFSD2A, MID1IP1, MTMR10, MVD, NSDHL, OSBPL9, PGS1, PHYH, PIK3C3, PIK3CG, PIK3R3, PIP5K1B, PLAAT3, PLEKHA1, PRKD2, PTGER2, SBF1, SCD, SMPD3, SREBF1, SYNJ2, TEAD4

Column: Table_3.xlsx-Sheet1-Table_S3_Concordantly_differentially_expressed_genes_in_leukemic_cell_models_overexpressing_UGT2B17_vs_control_cells_with_an_absolute_Fold_Change_1_3
Caption: had an absolute fold-change (FC) > 1.3 (FDR < 0.05) in UGT2B17 overexpressing cells (**Table S3**)  Click here for additional data file
Genes (256): ABCB6, ABHD17C, ACACB, ACBD7, ACP6, ADAM19, ADAMTS17, ADGRG1, ADTRP, AHNAK, ALOX5, ANTXR2, ANXA1, APLP2, APOL6, B4GALNT1, BASP1, BCAT1, BLK, BMP3, C20orf204, CBX7, CCDC74B, CCDC85A, CCL3L3, CCL4, CCL4L1, CCR1, CCSAP, CD28, CDCA7, CDK14, CELSR1, CES3, CHAC1, CKAP4, CLEC2D, CLVS1, CMPK2, CNR1, CPEB1, CSF1, CST3, CTTN, CXCL10, CXCL8, CYP1B1, DDR2, DDX60, DDX60L, DGKG, DHRS13, DHRS3, DHRS9, DNAH17, DPP4, DPYD, DSE, DTX3L, E2F7, ECE1, EEIG1, EFNA1, EFR3B, ENC1, ENTREP2, EPAS1, EPHB1, EPHB2, EVI2A, EVI5L, EXO5, FADS2, FARP1, FBN1, FBXO6, FCGRT, FEZ1, FGD1, FGFRL1, FLOT2, FUT8, GAB2, GAS6, GAS7, GBP1, GBP3, GBP4, GHR, GNAZ, GPR155, GPR68, GRIP1, HDGFL3, HELZ2, HERC6, HSD17B8, HSPA1A, IFI44, IFI44L, IFI6, IFIT1, IFIT5, IFITM1, IFNLR1, IFT140, IGSF3, IQGAP2, ISG15, ITGA1, ITGAM, ITM2C, IVL, JAG1, JCHAIN, JSRP1, KCNN3, KIAA1217, KIZ, LDLRAP1, LGR4, LILRB4, LIMA1, LPGAT1, LRRC49, LRRTM4, LSAMP, LZTFL1, MAP2K6, MCC, MEOX1, MGST2, MGST3, MICAL2, MNDA, MOXD1, MPEG1, MT2A, MTURN, MX1, MYO1F, NAAA, NAPSA, NBPF15, NELL2, NEUROG2, NFAM1, NFATC1, NIBAN1, NIBAN3, NMT2, NOP53, NTN1, OAS2, OASL, PADI2, PARP9, PDGFA, PDGFD, PEX5L, PEX6, PHYH, PIK3C3, PIK3CG, PIR, PLAUR, PLCB2, PLEKHB1, PLSCR1, PRDM1, PSD3, PSTPIP2, PTGER2, PTPRJ, PYROXD2, RAB38, RAB3B, RAB9A, RALGPS2, RASGRP1, RASGRP2, RASSF6, REC8, RELL1, RGS9, RIGI, RNF213, RRAGD, RUSC2, S100A11, SAMD12, SAMD9, SAMD9L, SCD, SCIN, SCN3A, SEL1L3, SEMA4B, SERINC2, SERPINA1, SERPINB1, SESN3, SETBP1, SIX4, SLC43A2, SLC5A3, SLFN11, SLFN12L, SMIM20, SMO, SPR, SREBF1, STAG3, STAP1, STAT1, SUPT3H, SWAP70, SYNE2, SYNJ2, TAGAP, TAP1, TBC1D8, TEAD4, TENT5C, TLN2, TMEM132A, TMEM154, TMEM200A, TMEM38A, TNFRSF13B, TNFRSF19, TNFSF10, TPRG1, TRANK1, TRIB1, TSPAN12, TTC39C, UGT2B17, USP18, VCL, VWDE, WNT5B, WWC3, XAF1, XYLT1, ZBP1, ZNF114, ZNF318, ZNF354C, ZNF462, ZNF573, ZNF607, ZNF610, ZNF678, ZSWIM5, ZSWIM6
